Paper: PMC9886283 (part 76 of 238)
Gene lists read by software from the paper's tables and supplementary files (Rummagene). Names were converted to human gene symbols, whatever the organism studied; row order is not kept.

Column: Table1.XLSX-target_module_dn_symbol-Unnamed_15
Caption: Click here for additional data file
Genes (1997): A2M AAAS AAR2 AARS1 AATF ABCC2 ABCE1 ABCF1 ABCF3 ABHD8 ABL1 ACACA ACAD10 ACAT2 ACE ACIN1 ACLY ACOT9 ACP6 ACSM3 ACTB ACTG2 ACTN2 ACVR1 ACVR2A ADAM19 ADAMTSL2 ADCY8 ADGRB3 ADGRF5 ADGRL4 ADH5 ADI1 ADM ADNP ADO AEBP1 AFDN AFG3L2 AGBL2 AGFG1 AGO2 AHCYL1 AIF1 AIMP2 AKAP10 AKR1A1 AKR1B1 AKR1C3 AKR7A2 AKT1 ALAS1 ALDH18A1 ALDH1A1 ALDH3A1 ALG6 ALKBH4 ALPK1 ALPL AMD1 AMPH AMT ANAPC5 ANGPTL4 ANK3 ANKRA2 ANKRD26 ANP32B ANXA2 ANXA6 ANXA7 AOC2 AP1G2 AP5Z1 APBA2 APBB1 APEX1 APOO APP APPBP2 APRT AQP7 ARAP3 ARCN1 AREL1 ARF1 ARFGAP2 ARFGEF2 ARFIP2 ARHGAP1 ARHGAP22 ARHGAP5 ARHGEF12 ARID3B ARL1 ARL4A ARL6IP1 ARL6IP4 ARMCX1 ARMCX6 ARMH3 ARNT2 ARPC1A ARPC4 ARPC5L ARPP19 ARRB1 ARSA ART3 ARVCF ASCC3 ASF1B ASPM ASS1 ATAD2B ATF1 ATF7IP2 ATG2A ATG2B ATG4B ATIC ATMIN ATP1B1 ATP2C1 ATP5F1A ATP5F1C ATP5IF1 ATP5MC1 ATP5MF ATP5PB ATP5PD ATP6V0B ATP6V0E2 ATP6V1B2 ATP6V1D ATP6V1E1 ATP8A1 ATP8B2 ATPAF2 ATXN2L AUH AURKA AURKB B2M B3GALT4 B3GNT3 B4GALT7 B4GAT1 BABAM1 BAG3 BAG5 BANF1 BANK1 BBIP1 BBLN BBS10 BCKDHB BCL2L11 BCL7A BCL7B BCL7C BCLAF1 BECN1 BEND5 BET1L BFSP1 BIN3 BIRC5 BLCAP BLMH BLVRA BMP5 BMPR1A BMS1 BNIP3 BNIP3L BRAP BRCA1 BRD1 BRD4 BRD8 BRD9 BRF2 BRPF1 BSN BUB1B BUB3 BYSL C14orf132 C19orf53 C1GALT1C1 C1QBP C1orf159 C2CD5 C3 C8orf33 CA4 CABP1 CABYR CACFD1 CACNA1G CACNA1H CACNA2D1 CACNA2D2 CACTIN CALCOCO1 CALML3 CALU CAMK2N1 CAMK4 CAMSAP2 CAMTA2 CANT1 CAP1 CAPN2 CAPN7 CAPRIN2 CARD14 CARF CARHSP1 CARS1 CASC3 CASKIN2 CASP10 CASP3 CASP6 CAST CAV1 CAVIN1 CAVIN3 CBFA2T3 CBLL1 CBR1 CBX3 CBX5 CBX7 CCDC170 CCDC25 CCDC57 CCDC68 CCDC86 CCDC9 CCDC90B CCDC92 CCDC93 CCL8 CCN1 CCNA2 CCNB1 CCNB2 CCND1 CCND2 CCND3 CCNF CCNI CCR4 CCSER2 CCT3 CCT4 CCT5 CCT6A CCT7 CD151 CD28 CD2AP CD37 CD44 CD59 CD72 CDC123 CDC20 CDC25A CDC25B CDC34 CDC42 CDC42EP1 CDC6 CDC7 CDCA3 CDCA4 CDCA8 CDH13 CDH18 CDH5 CDH9 CDIP1 CDK1 CDK19 CDK2 CDK4 CDK5 CDK6 CDK7 CDKN1A CDKN1B CDKN3 CDON CEBPB CELSR2 CEMIP2 CENPB CENPF CENPQ CEP135 CEP170 CEP192 CEP290 CEP295 CERS4 CETN3 CFH CFP CHAC1 CHEK2 CHERP CHIC2 CHKB CHM CHMP4A CHMP6 CHP2 CHPT1 CHST1 CHST2 CHST3 CHUK CIAO2B CIAO3 CIB2 CIRBP CIRSR CITED2 CKLF CLBA1 CLCF1 CLCN6 CLDN3 CLEC16A CLEC2B CLEC5A CLIC4 CLN5 CLN8 CLPB CLSTN1 CLTB CLTC CLUH CLUL1 CMA1 CMAS CMTM6 CNDP2 CNKSR1 CNNM4 CNOT7 CNOT9 CNPPD1 COA1 COASY COG2 COG4 COG7 COL15A1 COL4A1 COL5A1 COL5A3 COL8A2 COL9A1 COMMD4 COPB1 COPB2 COPZ2 COQ10B CORO1A COTL1 COX10 COX15 COX17 COX4I1 COX6B1 COX8A COXFA4L2 CPE CPLANE1 CPNE3 CPSF4 CPSF7 CPT2 CPTP CRABP1 CRABP2 CRADD CREB3L1 CREB3L2 CRELD1 CRHR1 CRISP2 CRK CRKL CRTAP CRY2 CRYM CRYZ CSE1L CSF1R CSF2RB CSK CSNK1A1 CSNK1G1 CSNK2A2 CSRNP2 CSRNP3 CSRP1 CTBP2 CTC1 CTDSPL CTLA4 CTNNAL1 CTNNBL1 CTNND1 CTPS1 CTSD CTSF CTSK CUEDC1 CUL4A CUX1 CXCL2 CXCR6 CYB561 CYB5R2 CYB5R3 CYTH1 CYTH2 DAAM2 DAG1 DAGLA DAPP1 DARS1 DARS2 DAZAP2 DBF4 DCAF17 DCAF8 DCHS1 DCK DCP1A DCPH1 DCTD DCTN1 DCXR DDIT4 DDR2 DDX1 DDX10 DDX41 DDX46 DECR1 DENND1B DENND4B DENND4C DENND5B DEPP1 DFFA DHPS DHRS1 DHRS3 DIP2C DIPK1A DKC1 DLD DLG1 DLGAP5 DMD DNAAF1 DNAI7 DNAJA3 DNAJB1 DNAJB14 DNAJB5 DNAJB6 DNAJC11 DNAJC17 DNAJC28 DNAJC7 DNAJC9 DNALI1 DNM1L DNMT1 DNMT3A DNPEP DOCK1 DOCK3 DOCK5 DOK3 DONSON DPH2 DPY19L4 DPYSL2 DRAP1 DSCC1 DSN1 DTYMK DUS4L DUSP11 DUSP14 DUSP7 DYNLRB1 DYNLT3 DYRK1B E4F1 EBNA1BP2 EBP ECH1 ECHDC2 ECHS1 ECI2 EDEM1 EDF1 EDIL3 EDN1 EEF1AKMT3 EEF1B2 EEF1D EEIG1 EFCAB14 EFHD1 EFHD2 EHBP1 EIF1AX EIF1B EIF2B2 EIF2B3 EIF2S1 EIF3B EIF4EBP1 EIF4G3 EIF5 EIF5A EIF5A2 ELAVL2 ELF2 ELK3 ELOB ELOVL1 ELOVL2 ELOVL5 ELOVL6 EMC6 EMC8 EMP3 ENC1 ENO1 ENOPH1 ENSA ENTPD6 ENTPD7 ENTR1 ENTREP2 EPB41L2 EPRS1 EPS8L2 ERAL1 ERBB2 ERBB4 ERG28 ERO1A ERP29 ESD ESRP1 ESRRG ETFB ETV7 EVL EXOSC2 EXOSC9 EXT1 EXTL2 EXTL3 EZH2 FABP6 FAM110B FAM216A FAM50A FANCI FAR2 FARP1 FASTKD5 FAT2 FAU FBL FBXO21 FBXO28 FBXO42 FBXO5 FBXO9 FCGR2B FCRL2 FDFT1 FDPS FEM1B FEN1 FEZ2 FFAR3 FGD6 FGF12 FGF9 FHL2 FHOD3 FILIP1L FKBP11 FKBP15 FKBP1A FKBP3 FKBP4 FKRP FLOT2 FLRT2 FLT1 FLT3LG FMO3 FNDC4 FOLR1 FOSL1 FOXF2 FOXM1 FOXO4 FRG1 FRS3 FSCN1 FSTL1 FTL FURIN FXN FXYD1 FXYD5 FXYD6 G3BP1 G6PC3 GAA GAB1 GABBR1 GABRB3 GABRD GABRG2 GADD45A GALE GALNT7 GATD3 GCKR GCLM GCNT1 GDAP1L1 GDF15 GDI1 GEMIN2 GEMIN4 GET1 GFRA2 GFUS GGNBP2 GINS1 GIPC2 GJA1 GJA5 GJC2 GLOD4 GLRX GLS2 GLT8D2 GMEB1 GMFB GMFG GMPPA GNAS GNB1 GNB5 GNE GNG12 GNG3 GNPDA1 GNPTAB GNS GOLGA1 GOLGA3 GOLT1B GOSR1 GPATCH2 GPC5 GPD1L GPR143 GPR19 GPR37 GPR65 GPR85 GPR87 GPRASP1 GPSM2 GRAMD4 GRB7 GRIK1 GRIN2C GRN GRP GSPT1 GSTA4 GSTM2 GTF2A2 GTF2E2 GTF2F1 GTF2H5 GTPBP8 GYS2 GZMK H2AX H2AZ1 H2BC21 HACD3 HADH HADHB HAGH HAND2 HAPLN1 HAPLN2 HAT1 HAUS4 HAX1 HCN2 HDAC2 HDAC5 HDAC9 HDDC2 HDGF HEATR1 HELLS HERC4 HERPUD1 HEXB HIGD1A HIPK3 HJURP HLA-DOB HLA-DPB1 HMG20B HMGB2 HMGCS1 HMGN4 HMMR HNRNPA2B1 HNRNPA3 HNRNPD HNRNPL HNRNPU HOXA1 HOXA10 HOXA2 HPGDS HPRT1 HPS6 HRH3 HS1BP3 HS2ST1 HSD17B10 HSD17B11 HSD17B14 HSD17B2 HSD17B6 HSP90AA1 HSPA13 HSPA14 HSPA1A HSPA4 HSPA5 HSPA8 HSPA9 HSPB1 HSPB3 HSPB8 HSPBP1 HSPD1 HSPE1 HSPG2 HTATSF1 IARS1 IARS2 IBTK ICA1 ICAM1 ICAM3 ICMT ID3 IDH1 IDI1 IER3 IER5 IFIT2 IFNAR1 IFRD2 IFT70A IGBP1 IGF1R IGFBP2 IGSF9B IKBKB IKZF2 IKZF3 IL10 IL1R1 IL36RN IL6R IL7 IMP3 IMPDH1 ING4 INPP1 INPP5K INSIG1 INSL3 INSM1 INTS3 IPO13 IPO5 IQGAP1 IQSEC1 IQSEC3 IRAK1 IRF7 ISOC2 ITCH ITGA4 ITGB1 ITGB1BP1 ITGB5 IZUMO4 JADE2 JARID2 JHY JMJD6 JOSD1 JTB KANK3 KANSL1L KANSL2 KAT6A KATNA1 KBTBD11 KCNA1 KCNJ4 KCNK3 KCNK7 KCNQ2 KCTD13 KCTD5 KDELR2 KDELR3 KDR KEAP1 KHDRBS1 KHDRBS3 KHK KIAA0513 KIF14 KIF15 KIF17 KIF1B KIF20A KIF21B KIF22 KIF23 KIF2C KIF4A KIFBP KL KLF11 KLF12 KLF7 KLF8 KLHL22 KLHL26 KPNA1 KPNB1 KRT10 KRT18 KRT19 KRT32 KRT37 KRT6B KRT8 KTN1 LAMC1 LAMC2 LBR LCK LDAH LDB2 LDHA LDHB LDLRAD4 LFNG LGALS3BP LGALS4 LGMN LHCGR LIF LILRB2 LIN37 LIPA LITAF LLGL1 LLGL2 LPAR6 LPGAT1 LRBA LRIG1 LRP10 LRP6 LRPAP1 LRRC23 LRRC41 LRRC59 LRRFIP1 LRRN2 LSG1 LSM1 LSM2 LSM4 LSM5 LSM6 LSM7 LSM8 LYPLA1 LYRM1 MACF1 MACO1 MAD2L1 MADCAM1 MAK16 MALT1 MANBA MANSC1 MAP1LC3B MAP2 MAP2K2 MAP3K13 MAP4K2 MAP9 MAPK6 MAPK8 MAPK8IP2 MAPK8IP3 MAPKAPK2 MAPKAPK3 MAPKBP1 MARCO MARK1 MAT2A MAT2B MBOAT7 MBTD1 MBTPS1 MCCC2 MCL1 MCM10 MCM3 MCM7 MCOLN3 MCRS1 MCUR1 MDH1 MDM2 MEAF6 MED15 MED27 MED6 MEGF8 MEIS2 MELK MEPCE METAP2 METTL13 MEX3C MGAT2 MIF MIIP MINDY3 MKRN2 MKS1 MLEC MLF2 MLLT11 MLPH MMP19 MMP2 MMP27 MMP28 MMP9 MOCS1 MPC2 MPI MPZL1 MR1 MRFAP1L1 MRPL12 MRPL19 MRPL20 MRPL23 MRPL3 MRPL35 MRPL42 MRPL9 MRPS12 MRPS16 MRPS2 MRPS33 MRPS34 MRPS7 MRS2 MRTFA MRTO4 MSH3 MSL1 MSN MT2A MTDH MTERF3 MTFR1 MTG1 MTHFD2 MTMR3 MTMR4 MVP MXI1 MYC MYCBP MYCT1 MYL12B MYL5 MYO19 MYO1C MZT2A N4BP1 N4BP3 NAGLU NAP1L1 NAP1L2 NAP1L4 NAT9 NBAS NBEAL2 NCAM1 NCAPG NCAPG2 NCAPH NCK2 NCKAP1L NCOA3 NCOA4 NCOR2 NCS1 NCSTN NDRG3 NDRG4 NDUFA3 NDUFA8 NDUFAF1 NDUFAF4 NDUFB2 NDUFC1 NDUFS6 NDUFV2 NECAP1 NECAP2 NECTIN1 NEIL3 NEK2 NEK7 NELFE NENF NET1 NFAT5 NFE2L2 NFKBIA NFYB NGRN NHP2 NIF3L1 NIPA2 NIPSNAP1 NIT1 NIT2 NKX3-1 NME4 NME7 NMRK1 NNAT NOCT NOL11 NOLC1 NONO NOP56 NOTCH1 NOTCH2 NOX4 NPC1 NPC2 NPM3 NPTX2 NR2F2 NR2F6 NR4A2 NRAS NRIP1 NRP1 NSA2 NSD2 NSDHL NSUN3 NT5C2 NT5DC2 NT5E NUCB2 NUDC NUDCD3 NUDT1 NUP155 NUP214 NUP37 NUP62 NUP85 NUP88 NUP93 NVL NXPH4 NXT1 OARD1 OAZ2 OCEL1 OGFOD1 OGG1 OIP5 OMD OPN3 OR12D3 ORAI3 ORC1 ORC3 OSBPL10 OSBPL1A OSBPL2 OSER1 OXA1L P2RX1 P2RX7 P4HA1 P4HA2 P4HB PABPC1 PAF1 PAFAH1B3 PAFAH2 PAK1IP1 PAK4 PANK3 PANX1 PAPSS2 PAQR4 PAQR6 PARD6A PARP1 PARP2 PAX5 PBLD PBXIP1 PCBD1 PCBP1 PCBP2 PCBP3 PCBP4 PCCB PCDH12 PCDH8 PCDHA9 PCDHB6 PCK1 PCLAF PCM1 PCMT1 PCNA PCSK2 PDE10A PDE1C PDE6B PDGFA PDGFD PDGFRA PDHB PDHX PDLIM2 PDLIM5 PDLIM7 PDP1 PDPK1 PDS5A PDSS1 PDSS2 PDXDC1 PDXK PEG10 PEX11B PEX12 PEX14 PFKFB4 PFKL PFN1 PGAM1 PGGT1B PGLS PGRMC1 PHACTR4 PHB1 PHC1 PHC3 PHF11 PHF24 PHKB PHKG2 PI4K2A PIGL PIGR PIGV PIK3R4 PIK3R5 PIM1 PIN1 PIP4K2B PIP5K1A PITRM1 PKD2 PKNOX1 PLA2G4A PLA2G6 PLCH2 PLCXD1 PLD2 PLEKHA5 PLEKHF1 PLEKHF2 PLEKHH3 PLEKHM1 PLGRKT PLK1 PLOD3 PLPBP PLPPR4 PLS1 PLVAP PLXNB2 PLXNB3 PMM2 PNKP PNMA2 PNMT PNO1 PNP PNPLA4 POFUT1 POLA2 POLD1 POLD4 POLDIP2 POLE2 POLQ POLR1E POLR2G POLR2I POLR2K POLR2L POLR3C POMGNT1 POP4 POU2F1 POU3F2 PPA2 PPCS PPIA PPIB PPIE PPIH PPM1A PPM1G PPP1R12A PPP1R16B PPP1R37 PPP1R3C PPP1R9A PPP2CA PPP2R2A PPP2R3A PPP2R3C PPP2R5B PPP2R5E PPP3CB PQBP1 PRAF2 PRAMEF10 PRCP PRDM4 PRDX1 PRELP PRIM2 PRKACA PRKAR2B PRKD3 PRORP PRPF19 PRPF4 PRPH2 PRRG2 PRRG4 PRSS23 PRUNE1 PRUNE2 PSAT1 PSIP1 PSMA4 PSMB5 PSMB7 PSMB8 PSMC6 PSMD11 PSMD13 PSMD4 PSME1 PSME2 PSME3IP1 PSME4 PSMG1 PSTPIP2 PTBP3 PTGDR PTK2 PTK2B PTK6 PTMS PTOV1 PTP4A2 PTPN1 PTPN12 PTPN18 PTPN7 PTPRD PTPRF PTPRK PTPRM PTPRO PTPRZ1 PTTG1 PUF60 PUM3 PXMP2 PXN PYCR1 QDPR QPCT QRICH1 QSOX1 QTRT2 R3HDM4 RAB13 RAB26 RAB36 RAB3D RAB4A RAC1 RACGAP1 RAD9A RAE1 RAN RANBP1 RAP1GAP2 RAP2C RASA2 RASGRP2 RB1 RB1CC1 RBBP7 RBFA RBKS RBM15B RBM23 RBM28 RBM3 RBM8A RBMX RBMX2 RBP1 RBP4 RCBTB2 RCC1L RCHY1 RCN3 RCOR1 RECK RECQL4 REEP2 REEP5 RERGL RETREG3 RFC4 RGCC RGN RGS3 RHBDF2 RHEB RHOA RHOQ RIDA RIMBP2 RIN2 RIT1 RMC1 RMDN3 RMI1 RNASE1 RNASE6 RNASEH2A RND3 RNF220 RNF24 RNF4 RNF41 RNH1 RNMT RNPEPL1 RNPS1 RORC RPA1 RPA4 RPAP3 RPIA RPL10 RPL13A RPL15 RPL19 RPL24 RPL26L1 RPL31 RPL32 RPL34 RPL36AL RPL5 RPL7 RPN1 RPP30 RPP40 RPS12 RPS14 RPS2 RPS25 RPS27A RPS29 RPS3A RPS4Y1 RPS6 RPS6KA1 RPSA RPUSD2 RRAGA RRAGB RRM1 RRP1 RRP12 RRP1B RRP7A RSAD1 RSAD2 RSL1D1 RSU1 RTCB RTF2 RTL8A RTN2 RTN3 RUBCN RUNDC3A RUVBL1 RUVBL2 RWDD1 S100A11 S100A13 S100A14 S100A6 SAC3D1 SACK1E SACM1L SACS SAMD4A SARAF SAT1 SAV1 SCAF8 SCAND1 SCAP SCARB1 SCGB1D2 SCGN SCN3A SCN3B SCN7A SCNM1 SCNN1D SCP2 SCRG1 SCRN1 SDC1 SDHA SDHB SEC11A SEC13 SEC23IP SEC24C SEC61A1 SECISBP2L SEMA3C SEMA3G SENP6 SENP7 SERINC5 SERPINB2 SERPINE1 SERPING1 SET SF3A2 SF3B2 SF3B3 SF3B5 SFXN1 SFXN3 SGPL1 SH2D3A SH3BGRL SH3BP5 SH3GL1 SHARPIN SHB SHCBP1 SHLD2 SHMT2 SHROOM2 SIDT2 SIGIRR SIGLEC7 SIGLEC9 SIN3B SINHCAF SIRT1 SIRT6 SIVA1 SKIC2 SKIC8 SKP1 SKP2 SLC11A2 SLC16A4 SLC16A5 SLC19A2 SLC1A1 SLC1A3 SLC20A1 SLC22A3 SLC25A10 SLC25A22 SLC25A28 SLC25A4 SLC25A44 SLC25A46 SLC25A5 SLC25A6 SLC26A4 SLC27A3 SLC27A5 SLC27A6 SLC2A6 SLC35B1 SLC38A1 SLC38A10 SLC3A2 SLC44A4 SLC4A3 SLC5A1 SLC67A1 SLC6A16 SLC75A1 SLC7A5 SLC8A2 SLC9A7 SLCO2A1 SLCO4A1 SLIRP SMARCC1 SMARCD2 SMARCE1 SMC2 SMC4 SMCHD1 SMG1 SMO SMPX SMUG1 SNAI1 SNAI2 SNAPC1 SNAPC5 SNCAIP SNF8 SNRNP25 SNRNP40 SNRPB2 SNRPD1 SNRPF SNRPG SNRPN SNTA1 SNX16 SNX3 SNX4 SNX6 SNX7 SOCS2 SORBS3 SORD SOWAHC SOX10 SOX12 SOX13 SOX18 SOX3 SOX9 SP4 SPAG5 SPAG7 SPARC SPATA20 SPATA7 SPEG SPON2 SPR SPRED2 SPRING1 SPTBN1 SQSTM1 SREK1 SRGAP3 SRM SRP14 SRP9 SRR SRRM1 SRSF6 SRSF7 SS18 SSR1 SSRP1 ST6GALNAC4 ST7 STAMBP STAT1 STAT4 STK25 STMN1 STMN3 STUB1 STX4 STX7 STXBP1 STXBP2 SUCLG2 SUGP1 SULT1E1 SUPT16H SUPT20H SUPT6H SUPV3L1 SUSD4 SUSD5 SUZ12 SV2B SYF2 SYPL1 SYT5 TAF10 TAF1B TAF1C TAF5 TAF5L TAF6L TAPBPL TARBP2 TARS1 TATDN2 TAX1BP3 TBC1D10B TBC1D17 TBC1D22A TBC1D4 TBCB TBKBP1 TBP TCAF1 TCEA2 TCERG1 TCF3 TCN2 TCOF1 TCP1 TCP11L1 TCTN1 TECR TEFM TELO2 TENT4A TERF2IP TES TESK1 TFAP2C TFDP1 TFR2 TGFB1 TGFBI TGOLN2 THAP11 THBS2 THOC6 THRA TIMELESS TIMM13 TIMM17A TIMM17B TIMM9 TIMP1 TIPIN TJAP1 TK1 TKFC TKT TLCD3A TLE1 TLK2 TLN2 TLR5 TM4SF5 TM6SF1 TM9SF2 TM9SF3 TM9SF4 TMBIM1 TMCO1 TMED10 TMED9 TMEFF1 TMEM109 TMEM11 TMEM120B TMEM140 TMEM158 TMEM176A TMEM184B TMEM204 TMEM242 TMEM248 TMEM267 TMEM35A TMEM39B TMEM40 TMEM50A TMEM63A TMEM8B TMEM97 TMPO TMSB10 TMUB2 TMX1 TNFRSF10B TNFRSF11A TNFRSF21 TNFRSF4 TNFSF14 TNIP1 TNIP2 TNMD TNPO3 TOB1 TOB2 TOM1 TOMM20 TOMM34 TOMM40 TOMM70 TOP2A TOR1A TOR3A TOX4 TP53 TP53BP1 TP53BP2 TP53I3 TP73 TPCN1 TPD52L1 TPGS2 TPI1 TPM1 TPM4 TPPP TPX2 TRAM2 TRAPPC10 TRAPPC3 TRAPPC4 TRAPPC8 TREM2 TREX2 TRIB1 TRIB3 TRIM13 TRIM2 TRIM23 TRIM24 TRIM28 TRIM29 TRIM32 TRIM44 TRIM45 TRIM62 TRMU TROAP TRPC6 TRPM1 TRPV4 TSC22D2 TSEN2 TSKS TSKU TSNAXIP1 TSPAN3 TSPAN31 TSPAN4 TSPAN6 TSPYL4 TSR1 TTC19 TTC38 TTC39A TTI1 TTLL4 TTLL7 TUBA1A TUBB3 TUBB4A TUBB6 TUG1 TWF2 TXK TXLNA TXN TXNDC9 TXNL1 TXNRD1 TYMS U2AF1 UBA7 UBAP1 UBE2A UBE2C UBE2D2 UBE2L6 UBE2O UBE2S UBE4A UBL5 UBR2 UBXN4 UCHL1 UCN UFM1 UGDH UGP2 UMPS UNC50 UQCR10 UQCRC1 UQCRFS1 UQCRQ URGCP USF2 USP1 USP15 USP22 USP27X USP39 USP7 UVRAG VAMP1 VAPB VAT1 VCL VDAC1 VEGFA VIL1 VIPAS39 VPS13C VPS26C VPS28 VPS41 VTI1B WARS1 WASHC4 WASHC5 WASL WDR1 WDR13 WDR19 WDR37 WDR6 WDR82 WDTC1 WIPF2 WNT6 XPO1 XPO6 YAF2 YBX1 YEATS2 YIF1A YIPF2 YJU2 YKT6 YME1L1 YTHDC1 ZBED1 ZBP1 ZBTB17 ZBTB48 ZBTB6 ZC2HC1C ZC3H12A ZC3H14 ZC3H4 ZCCHC10 ZCCHC8 ZCWPW1 ZFAND1 ZFAND6 ZFP36 ZFP36L1 ZFP64 ZFP69B ZFPL1 ZFTRAF1 ZFYVE26 ZKSCAN8 ZMPSTE24 ZMYM5 ZNF112 ZNF136 ZNF148 ZNF154 ZNF165 ZNF197 ZNF200 ZNF215 ZNF224 ZNF234 ZNF253 ZNF277 ZNF324 ZNF337 ZNF343 ZNF354A ZNF395 ZNF444 ZNF446 ZNF500 ZNF506 ZNF557 ZNF574 ZNF606 ZNF609 ZNF623 ZNF629 ZNF671 ZNF74 ZNF75D ZNF862 ZNHIT3 ZWILCH

Column: Table1.XLSX-target_module_dn_symbol-Unnamed_16
Caption: Click here for additional data file
Genes (2025): A2M AAAS AAK1 AARS1 AARSD1 ABCC1 ABCE1 ABCF3 ABHD18 ABI2 ACADS ACAP1 ACAT1 ACAT2 ACBD4 ACKR3 ACLY ACOT7 ACOT9 ACP5 ACSF2 ACTA2 ACTB ACTC1 ACTMAP ACTR1A ACVRL1 ADA ADA2 ADAM10 ADAM19 ADAM23 ADAM8 ADAP1 ADAR ADCY2 ADCY9 ADGRE2 ADGRE5 ADGRL1 ADGRL3 ADH5 ADI1 ADM ADNP ADO AFF1 AGA AGBL2 AGGF1 AGPAT5 AHCTF1 AIMP2 AJAP1 AK2 AK4 AKAP7 AKAP9 AKR1B1 AKR1C2 AKR7A2 AKT1 AKT3 ALAS1 ALDH1A1 ALDH7A1 ALDOA ALMS1 ALOX5 AMT ANAPC1 ANAPC5 ANGEL2 ANK1 ANKRA2 ANKRD11 ANKRD12 ANKRD27 ANKRD46 ANO3 ANP32A ANP32B ANP32E ANPEP ANTKMT ANXA3 ANXA7 ANXA9 AOC2 AP3M2 AP4E1 AP5M1 AP5Z1 APEH APEX1 APOBEC3C APP APPBP2 APPL1 APPL2 APTX ARF4 ARFIP2 ARHGAP1 ARHGAP33 ARHGEF2 ARK2N ARL1 ARL2 ARL3 ARL5A ARL6IP4 ARL6IP5 ARMC8 ARNT2 ARPC1B ARPC4 ARPC5 ARPP19 ARSA ARSF ARSJ ASCC3 ASF1B ASGR1 ASH2L ASIC3 ASPA ASPHD1 ASPM ASS1 ASXL2 ATF1 ATF5 ATG13 ATG3 ATG4A ATIC ATMIN ATP11A ATP11B ATP13A3 ATP1B1 ATP1B2 ATP2A2 ATP2A3 ATP2B2 ATP5ME ATP5PD ATP5PF ATP6AP1 ATP6V0B ATP6V1C1 ATP6V1D ATP6V1E1 ATP8B2 ATXN10 AVPI1 B4GALT1 B4GALT7 B4GAT1 BAD BAG2 BAG3 BAG5 BAP1 BAZ1A BAZ1B BBC3 BCAN BCKDHB BCKDK BCL2L11 BCL2L13 BCL7B BCL9 BCLAF1 BDH2 BEAN1 BECN1 BEST1 BICC1 BIN1 BIRC5 BLCAP BLK BLMH BLTP2 BLVRA BLVRB BMI1 BMP5 BNIP3 BNIP3L BRCA1 BRD3 BRF1 BRINP1 BRMS1 BRPF1 BRSK2 BSN BTBD3 BTG2 BTG3 BUB1 BUB1B BUB3 BUD23 BZW1 C19orf53 C2CD5 C2orf72 C3orf18 C6orf47 CA4 CAB39 CACFD1 CACNA1A CACNA1H CACNA1I CACNA2D1 CACNG3 CAD CALU CAMK2B CAMK2N1 CAMKV CAMP CAMSAP2 CANT1 CAP1 CAPRIN1 CARF CARS1 CASC3 CASK CASP3 CASP5 CASP7 CASP9 CASQ1 CAST CAT CBR4 CBX3 CBX6 CBX7 CC2D1A CCDC121 CCDC85B CCDC92 CCHCR1 CCK CCL11 CCL16 CCNA2 CCNB1 CCNB1IP1 CCNB2 CCND1 CCND3 CCNE2 CCNG1 CCNT1 CCRL2 CCT5 CCT6B CCT8 CD14 CD151 CD160 CD248 CD320 CD40 CD44 CD46 CD52 CD58 CD63 CD72 CD74 CD81 CD86 CD9 CDC20 CDC25A CDC25B CDC37L1 CDC42 CDC42BPA CDC42BPB CDC42EP2 CDC50A CDC5L CDC6 CDCA3 CDCA4 CDCA8 CDIP1 CDK1 CDK12 CDK18 CDK19 CDK2 CDK2AP2 CDK4 CDK7 CDKL1 CDKN1A CDKN2AIP CDKN2B CDKN3 CDON CDR2 CDT1 CEBPB CEBPD CEBPZ CEMIP2 CEND1 CENPF CENPN CEP164 CEP43 CEP72 CERS4 CERT1 CETN2 CETN3 CFAP44 CHAC1 CHAF1B CHD5 CHD7 CHEK2 CHERP CHMP4A CHPF2 CHRNA10 CHST1 CIRBP CISD1 CIT CKAP4 CKS2 CLCF1 CLCN2 CLDN11 CLDND1 CLEC10A CLEC16A CLEC7A CLIC2 CLIC4 CLINT1 CLN8 CLNS1A CLOCK CLPB CLSTN1 CLTC CLUL1 CMA1 CMC2 CMKLR1 CMTM6 CNDP2 CNKSR1 CNNM2 CNOT4 CNOT7 CNP COASY COBLL1 COG2 COG4 COG5 COL16A1 COL5A3 COL8A2 COLGALT2 COLQ COMMD4 COPS7A COPZ1 COQ4 COQ9 CORO1A COTL1 COX6B1 COX6C COX8A COXFA4L2 CP CPE CPEB1 CPLANE1 CPNE3 CPSF1 CPTP CR2 CRABP2 CREG1 CRIPT CRK CRTAP CRYL1 CRYZ CSE1L CSF1R CSK CSNK1A1 CSRP1 CSTF1 CTBP1 CTLA4 CTNNBIP1 CTNNBL1 CTNND1 CTSA CTSE CTSF CTSL CTSS CUEDC1 CUL2 CUL9 CWC25 CWF19L1 CXCL10 CXCL8 CYC1 CYCS CYP2C18 CYP2D6 CYP4B1 CYP4F12 CYP7B1 CYRIA CYTH4 DAG1 DAGLA DAPK2 DARS1 DCBLD2 DCLRE1A DCTD DCTN3 DCTN4 DCUN1D1 DDAH1 DDB1 DDB2 DDIT4 DDOST DDR2 DDT DDX19A DDX31 DDX39A DDX46 DDX56 DECR1 DECR2 DENND1B DEPP1 DERA DET1 DFFA DGKI DGLUCY DGUOK DHFR DHX15 DHX35 DHX9 DIP2C DIPK1A DLD DLG3 DLG4 DLGAP5 DMAC2L DNAAF5 DNAJA3 DNAJB1 DNAJB6 DNAJC22 DNAJC28 DNAJC9 DNM1L DNMT1 DNTTIP2 DOCK3 DOCK9 DOK5 DOLK DPH2 DPM2 DPYSL2 DRAP1 DRC11 DRC3 DRG1 DSC3 DST DSTYK DUSP11 DUSP14 DUSP26 DUSP3 DUSP7 DUSP8 DYNC1H1 DYNC1I2 DYNC2I1 DYNLT3 DYSF E4F1 EBNA1BP2 EBP ECD ECH1 ECI2 EDEM1 EDNRA EED EEF1A1 EEF1B2 EFCAB14 EFEMP2 EFHD1 EFL1 EFR3A EGLN3 EHMT1 EHMT2 EIF2B1 EIF3F EIF3H EIF3K EIF4A2 EIF4B EIF4EBP1 EIF5 ELAVL4 ELF1 ELF4 ELK3 ELMO2 ELMO3 ELOVL6 ELP1 ELSPBP1 EMC6 EMC7 EMILIN1 EML2 ENOPH1 ENOSF1 ENTPD1 ENTPD7 EP300 EPB41L2 EPB41L3 EPHA1 EPHB1 EPHB3 EPHX2 EPN3 EPRS1 ERBB2 ERBB3 ERBIN ERCC2 ERCC8 ERG28 ERICH1 ERO1A ESM1 ESR2 ETF1 ETFB ETS1 ETV3 ETV6 EVL EXOSC4 EXPH5 EXT1 EYA3 EZH2 F3 FAAP100 FABP5 FADS1 FADS2 FAH FAM107A FAM110B FAM114A1 FAM216A FAM32A FAM50A FAM53B FAM53C FANCG FAU FBL FBXL4 FBXL6 FBXO21 FBXO28 FBXO7 FBXO9 FBXW7 FCGR2C FDFT1 FDXR FERRY3 FEZ1 FEZF2 FFAR3 FGF5 FGF9 FGFR2 FH FHL2 FIBP FIG4 FIRRM FKBP14 FKBP1A FKBP3 FKBP4 FKRP FLT3LG FOSL1 FOXC2 FOXJ3 FOXM1 FOXO3 FOXO4 FPGT FPR3 FRG1 FRMD4A FSD1 FSTL1 FTL FTSJ1 FTSJ3 FUBP1 FUT1 FXN FXYD5 FXYD6 FYCO1 FZD9 FZR1 G3BP1 G3BP2 GAA GABARAPL1 GABARAPL2 GADD45A GADD45GIP1 GAGE1 GAL3ST1 GAL3ST4 GALNT1 GBX2 GCC2 GCDH GCK GCKR GCNT1 GDAP2 GDE1 GDF15 GET1 GFPT1 GFUS GGCT GGPS1 GIGYF2 GINS1 GIPC1 GIT1 GJA1 GJA4 GJA5 GJC2 GLB1 GLE1 GLG1 GLOD4 GLRX GLS GM2A GMCL1 GMDS GMFG GMNN GMPPA GNAI2 GNAO1 GNAS GNAZ GNB5 GNLY GNPDA1 GOLGA7 GON4L GPALPP1 GPATCH1 GPATCH2L GPC1 GPLD1 GPN3 GPR132 GPR157 GPR161 GPR3 GPRASP3 GPS1 GPX4 GRB10 GRB7 GRIN1 GRK5 GRN GRSF1 GSDMB GSPT1 GSTT2 GSTZ1 GTF2A2 GTF2H5 GTPBP2 GTSE1 GYG2 GZMK H1-3 H2AZ1 H2BC12 H2BC21 HACD2 HACD3 HADH HADHA HAND2 HAT1 HAUS5 HAX1 HBP1 HCLS1 HCN2 HDAC1 HDAC2 HDAC3 HDAC6 HDAC7 HEBP2 HERC3 HERC5 HERPUD1 HIC1 HIF1A HIGD2A HIRIP3 HIVEP1 HIVEP2 HJURP HK1 HMG20B HMGB1 HMGB2 HMGCS1 HNRNPH1 HNRNPK HOMER1 HOMER3 HOXD9 HPRT1 HPS1 HPSE HPSE2 HSD17B10 HSD17B11 HSD17B3 HSDL2 HSP90AA1 HSP90B1 HSPA1A HSPA4 HSPA4L HSPA6 HSPA8 HSPA9 HSPB1 HSPD1 HTATSF1 HTR1E HTR2B HYAL1 IARS1 IARS2 ICMT ICOSLG IDE IER3 IFIT5 IFNAR1 IFRD2 IFT25 IFT27 IFT56 IFT57 IFT70A IFT74 IGF1R IGF2R IGFBP3 IGFBP4 IGFBP6 IK IKZF3 IL11RA IL20RA IL32 IL33R IL3RA IL6 IL7 ILK ILRUN IMPDH2 INA INPP1 INPP5B INSM1 INTS3 INTS5 IPO13 IPO5 IPO7 IPO9 IQCE IQCK IQSEC2 IRAK1 IRX4 ISCA1 ITFG1 ITGA3 ITGA5 ITGAE ITGB1 ITGB1BP1 ITGB2 ITGB5 ITK ITM2B ITSN2 JADE1 JMJD6 JOSD1 JUP KALRN KANK2 KANSL2 KARS1 KAT2B KATNIP KCNA1 KCNAB2 KCNJ9 KCNMB2 KCNN3 KCTD14 KCTD17 KDELR2 KDM2A KDM6B KDR KEAP1 KERA KHDRBS1 KHSRP KIAA0930 KIF14 KIF15 KIF18B KIF1A KIF20A KIF2C KIF3A KIFC1 KIRREL1 KLF11 KLF8 KLHDC2 KLHDC8A KLHL20 KLHL25 KLHL26 KLHL29 KLHL36 KLK1 KLRG1 KPNA4 KPNA5 KPNB1 KRAS KRT10 KRT23 L3MBTL1 LAG3 LAMA4 LAMTOR2 LAPTM5 LATS1 LBR LCK LDAH LDB1 LDB3 LDHB LFNG LGALS1 LGI1 LIG1 LIMCH1 LIMD2 LIN7C LIPA LIPG LITAF LMAN2L LMCD1 LMNB1 LONP1 LOXL1 LPGAT1 LPP LRP10 LRP1B LRP3 LRPAP1 LRRC32 LRRC41 LSM14A LSM2 LSM3 LSM4 LSM5 LSM6 LUZP1 LY96 LYPLA1 LYRM1 LZTR1 M6PR MACROD1 MAD2L1 MAFF MAGI2 MAK MAK16 MAN2A2 MAN2B1 MAP2K7 MAP3K13 MAP3K3 MAP3K4 MAP3K9 MAP4K2 MAP4K4 MAPK1 MAPK3 MAPK7 MAPK8 MAPK9 MAPKAPK3 MAPKBP1 MAPRE3 MARCKSL1 MARK2 MAT2A MATK MAU2 MAVS MBNL1 MBNL2 MBOAT7 MBTD1 MC4R MCC MCM10 MCM2 MCM3 MCM5 MCPH1 MCUR1 MDH1 MDH2 ME1 ME2 MED13 MED4 MED9 MEGF6 MELK MEST METAP1 METTL3 MGRN1 MGST3 MID2 MIF MKNK1 MLEC MLF1 MLH1 MLLT3 MLPH MLX MMP15 MMP19 MMP27 MMP28 MOCS1 MOCS3 MOSPD1 MPHOSPH9 MPRIP MPST MPZL1 MRM3 MRPL12 MRPL15 MRPL16 MRPL17 MRPL19 MRPL20 MRPL22 MRPL24 MRPL39 MRPL42 MRPL58 MRPS12 MRPS16 MRPS30 MRPS34 MS4A4A MS4A6A MSH2 MSH6 MSN MT1X MT2A MTCL1 MTERF3 MTFR1 MTHFD1 MTHFD2 MTMR11 MTMR14 MTNAP1 MTO1 MTRR MTSS2 MVP MXRA7 MXRA8 MYBL1 MYBL2 MYBPH MYC MYCBP MYH14 MYH7B MYLIP MYO1F MYO5A MYOF N4BP2L1 NAA35 NAALAD2 NAB1 NAB2 NAGPA NAP1L1 NASP NBEA NCAPG2 NCAPH NCAPH2 NCBP2 NCF2 NCF4 NCK2 NCOA4 NCOA6 NCOR2 NCS1 NDC1 NDC80 NDRG1 NDUFA1 NDUFA3 NDUFA8 NDUFA9 NDUFAB1 NDUFAF3 NDUFB1 NDUFB3 NDUFB7 NDUFS4 NEK3 NELFB NENF NET1 NEUROD6 NFAT5 NFATC1 NFE2 NFKBIA NFKBIB NFS1 NFU1 NIF3L1 NIPA2 NIPSNAP1 NISCH NIT1 NIT2 NKAIN1 NLE1 NNMT NNT NOCT NOL8 NOLC1 NOP16 NOP56 NOSIP NOX4 NPC2 NPDC1 NPEPL1 NPLOC4 NPM3 NPTXR NPY1R NQO1 NR1D2 NR2F6 NRAS NRBF2 NRDC NRDE2 NRF1 NRGN NRIP1 NRL NSD3 NSUN3 NT5DC2 NT5E NUCKS1 NUDCD3 NUP188 NUP205 NUP37 NUP58 NUP62 NUP85 NUP88 NUP93 NUPR1 NVL NXPH3 OAZ2 ODF2 OLFML1 OPLAH ORC1 ORC3 ORC6 ORMDL2 OS9 OSBPL11 OSGEPL1 OXA1L OXSR1 PABPC1 PACRG PACS2 PAF1 PAFAH1B1 PAFAH1B3 PAFAH2 PAICS PAK4 PALS1 PAM PAN2 PAPSS2 PARD6A PARP1 PARP2 PARP3 PARVA PATZ1 PAX6 PAXIP1 PBK PBX1 PCBD1 PCBP1 PCCB PCDH12 PCLAF PCM1 PCMT1 PCNA PCNP PCSK5 PCTP PCYOX1L PCYT1A PCYT1B PDAP1 PDCD10 PDCD4 PDE3A PDE4A PDE4DIP PDE6B PDE7B PDGFB PDGFRB PDHB PDHX PDLIM3 PDLIM4 PDLIM7 PDS5A PDSS1 PDZD2 PEBP1 PEF1 PEG10 PEG3 PELI1 PELP1 PES1 PEX11B PFAS PFKFB2 PFKL PFN1 PGAM1 PGBD5 PGD PGM1 PGM3 PGM5 PGRMC1 PHB1 PHF20L1 PHGDH PHKA2 PHLDA3 PHLPP2 PHTF2 PI4K2A PIAS4 PIGC PIGL PIGP PIK3C2B PIK3C3 PIK3CA PIK3CG PIK3R3 PIK3R5 PIKFYVE PIN1 PIN4 PJA2 PKN1 PLA2G15 PLA2G4A PLA2G6 PLEK PLEKHA5 PLEKHB2 PLEKHF1 PLEKHM1 PLEKHO1 PLGRKT PLIN3 PLK1 PLOD3 PLPP3 PLS1 PLSCR3 PLTP PLXNB2 PMEPA1 PMM2 PMPCB PNKP PNO1 PNRC1 POFUT1 POLDIP2 POLDIP3 POLE2 POLQ POLR2E POLR2G POLR2I POLR2L POLR3B POLR3C POLR3E POLR3G POMP PON3 POP4 POP7 POPDC2 POU6F1 PPARA PPARD PPDPF PPIE PPIH PPIP5K2 PPM1G PPOX PPP1CC PPP1R14B PPP1R37 PPP1R7 PPP2R3C PPP2R5A PPP2R5E PPP6R2 PRAF2 PRDM1 PRDM10 PRDX1 PRDX3 PRDX6 PRELP PRG4 PRKACA PRKAR2A PRKCD PRKCI PRKCZ PRKG1 PRMT2 PROS1 PROX1 PRPF3 PRPF4 PRPS1 PRR14 PRSS16 PRUNE1 PRUNE2 PSD PSG2 PSIP1 PSMA4 PSMB3 PSMB5 PSMB7 PSMB8 PSMC3IP PSMD11 PSMD12 PSMD3 PSMD4 PSMD6 PSMD8 PSMD9 PSME1 PSME2 PSME3 PSMG1 PSRC1 PTBP1 PTDSS1 PTGIS PTK2 PTOV1 PTP4A3 PTPN1 PTPN11 PTPN12 PTPN2 PTPN21 PTPN22 PTPN7 PTPRB PTPRF PTPRK PTRH2 PTTG1 PUF60 PUS1 PVALB PWP1 PWP2 PXN PYCARD PYCR1 PYCR3 PYGL PYGM PYGO1 RAB11A RAB11B RAB1B RAB2A RAB33A RAB40B RAB4A RAB5A RAB5IF RACGAP1 RACK1 RAD51C RAD54B RAD54L RAE1 RAI2 RALB RALY RAMP2 RAN RANBP17 RANBP2 RANBP3 RAP1GAP2 RAPGEFL1 RARA RARG RB1CC1 RBFOX1 RBM15B RBM41 RBM47 RBMX RCHY1 RCOR3 RECQL RER1 RERE REST REV3L REXO2 RFC2 RFC3 RGCC RGS2 RGS3 RGS7 RHBDD3 RHBDF1 RHBDL1 RHOA RHOT2 RIT1 RMC1 RNASEH2A RND3 RNF114 RNF122 RNF167 RNF2 RNF216 RNF220 RNF41 RNF5 RNFT1 RNH1 RNMT RNPS1 ROR2 RPA1 RPA2 RPA4 RPH3A RPIA RPL10A RPL13A RPL14 RPL15 RPL18 RPL19 RPL26 RPL27A RPL28 RPL30 RPL36 RPL36AL RPL4 RPLP1 RPN1 RPS14 RPS19 RPS2 RPS23 RPS3 RPS3A RPS4Y1 RPS6 RPS6KA1 RPS8 RPSA RRAGA RRAGD RRM1 RRP15 RRP1B RSAD1 RSBN1 RSF1 RTN1 RTN2 RTN4 RTRAF RUBCNL RUNX1T1 RUVBL1 RXYLT1 RYR1 S100A10 S100A13 S100A6 S100PBP S1PR5 SACM1L SAP30 SATB2 SAV1 SCAF8 SCCPDH SCD SCGB1D2 SCN4A SCNN1D SCP2 SCPEP1 SCRN1 SCRN3 SCYL3 SDF4 SDHA SDHAF3 SDHC SDS SEC22A SEC23IP SEC31A SEC61A1 SEC61G SECISBP2L SEMA3C SEMA4A SEMA4F SERINC1 SERPINB1 SERPINB6 SERPINB7 SF3A1 SF3A2 SF3B3 SGK1 SH3GL1 SH3GLB1 SH3PXD2A SHANK2 SHB SHOC2 SIAH1 SIGLEC8 SIGLEC9 SIGMAR1 SIRT4 SIVA1 SKIC2 SKIC8 SKP1 SLAMF7 SLAMF8 SLC11A2 SLC12A5 SLC12A7 SLC12A9 SLC15A3 SLC16A6 SLC1A3 SLC1A4 SLC22A5 SLC25A10 SLC25A14 SLC25A15 SLC25A32 SLC25A36 SLC25A37 SLC25A4 SLC25A44 SLC26A6 SLC27A3 SLC29A1 SLC2A4RG SLC2A6 SLC30A9 SLC35B1 SLC37A4 SLC38A1 SLC3A2 SLC43A1 SLC6A2 SLC6A8 SLC7A11 SLC7A5 SLC8A1 SLC9A1 SLC9A2 SLC9A8 SLCO2B1 SLIRP SLITRK2 SMAD1 SMAGP SMARCC1 SMARCC2 SMARCD2 SMARCE1 SMC4 SMC5 SMPD2 SMPDL3B SMPX SMUG1 SNAPC1 SNED1 SNF8 SNRNP25 SNRNP40 SNRPD1 SNRPE SNRPF SNRPG SNX11 SNX16 SNX17 SNX2 SNX6 SNX7 SORD SOS1 SOX4 SP1 SP140L SPAG4 SPAG7 SPART SPAST SPATA2 SPCS3 SPEG SPHK1 SPI1 SPOP SPRED2 SPSB3 SPTAN1 SPTLC2 SREBF1 SRGAP2 SRPRB SRSF3 SSRP1 SST ST7 ST8SIA3 STAMBP STARD5 STAT3 STK25 STK38 STMN1 STOML2 STON1 STRADA STUB1 STUM STX10 STX2 STX4 STXBP5L SUCLA2 SULF1 SULT1A1 SULT1E1 SUPT20H SUPT7L SUPV3L1 SUV39H1 SV2A SVEP1 SYNPO SYPL1 SYT13 TACC1 TACC3 TAF10 TAF12 TAF5L TAF6L TAL1 TALDO1 TANK TASL TATDN2 TBC1D10B TBC1D16 TBC1D17 TBC1D5 TBKBP1 TBL3 TBP TCEA2 TCEAL2 TCERG1 TCF3 TCF7L2 TCTA TCTN1 TDP1 TECPR2 TECR TENM3 TENT4A TEP1 TES TESK1 TEX261 TFDP1 TFDP2 TFPI2 TGDS TGFB1I1 TGIF1 THEM6 THNSL2 THOC5 THOC7 THUMPD2 TIMELESS TIMM10 TIMM17B TIMM9 TIMP1 TIMP3 TIPIN TK1 TLCD3A TLE1 TLK2 TM6SF1 TM9SF2 TM9SF3 TMBIM6 TMC6 TMCO1 TMED10 TMED3 TMED5 TMEM100 TMEM109 TMEM123 TMEM127 TMEM132A TMEM184B TMEM223 TMEM254 TMEM258 TMEM33 TMEM40 TMEM41B TMEM50A TMEM59 TMEM63A TMEM8B TMEM97 TMOD3 TMPO TMT1A TMX1 TNFRSF10B TNFRSF12A TNFRSF17 TNFRSF21 TNFSF14 TNIP1 TNIP2 TNKS TNMD TNNI2 TNRC6B TNS1 TOLLIP TOM1L1 TOMM34 TOMM70 TOP1 TOP2A TOP6BL TOR1A TP53 TP53AIP1 TP53BP1 TP53I3 TP73 TPI1 TPM1 TPX2 TRA2B TRAIP TRAK1 TRAK2 TRAM1 TRAPPC2 TRAPPC3 TRDMT1 TREX2 TRIB1 TRIB3 TRIM24 TRIM3 TRIM31 TRIM36 TRIM45 TRIP11 TRIP13 TRIP6 TROAP TRPC6 TSC2 TSFM TSKS TSPAN3 TSPAN4 TSPAN6 TSPAN9 TSPO TTBK2 TTC27 TTC38 TTLL12 TUBA1A TUBA1B TUBB TUBB2B TUBB3 TUBB4A TUBG1 TUBGCP5 TUT4 TWF2 TXLNA TXNDC9 TXNRD1 TYMP TYMS U2SURP UAP1 UBA3 UBA7 UBAC1 UBAP1 UBE2A UBE2C UBE2I UBE2K UBE2N UBE2S UBE3C UBR4 UBTF UBXN4 UCK2 UEVLD UGDH UGT8 UMPS UNC13B UQCR10 UQCRFS1 UQCRH USE1 USP15 USP16 USP22 USP3 USP9X UTP20 VAMP1 VANGL1 VAPB VARS1 VAT1 VDAC1 VEGFA VGLL4 VIP VIPAS39 VKORC1 VPS26A VPS26C VPS28 VPS39 VPS54 VPS9D1 VRK1 VTI1B VWA1 WASHC4 WBP4 WDR1 WDR12 WDR25 WDR26 WDR46 WDR47 WDR82 WDTC1 WHRN WIPF2 WIPI1 WNT11 WRN XBP1 XDH XPNPEP1 XPO1 YBX3 YIPF3 YIPF6 YLPM1 YME1L1 YTHDF1 YTHDF2 ZBP1 ZBTB17 ZBTB44 ZBTB6 ZBTB7B ZC2HC1C ZC3H14 ZC3H3 ZCCHC10 ZCCHC14 ZDHHC6 ZFHX2 ZFP2 ZFP36 ZFP36L1 ZFP36L2 ZFP64 ZFPM2 ZFR2 ZFYVE26 ZHX2 ZKSCAN4 ZKSCAN8 ZMAT3 ZMPSTE24 ZNF10 ZNF136 ZNF142 ZNF174 ZNF189 ZNF224 ZNF225 ZNF227 ZNF232 ZNF24 ZNF254 ZNF280B ZNF280D ZNF34 ZNF350 ZNF394 ZNF44 ZNF440 ZNF444 ZNF506 ZNF557 ZNF574 ZNF592 ZNF623 ZNF74 ZNF768 ZNF770 ZNF771 ZNF783 ZSCAN12 ZSWIM1 ZSWIM8 ZW10 ZWINT
